Gene lists read by software from the paper's tables and supplementary files (Rummagene). Names were converted to human gene symbols, whatever the organism studied; row order is not kept.

Genes (1337): ABHD15, ACKR3, ACKR5, ACOD1, ACOT8, ACP3, ACRBP, ACSL5, ACTA2, ACTC1, ACTG2, ADA2, ADAMDEC1, ADAMTS13, ADAMTSL1, ADAMTSL5, ADCY3, ADCY7, ADGRD1, ADGRG2, ADGRG5, ADGRG6, ADORA3, ADRB2, AFAP1, AFAP1L2, AGMAT, AGO1, AHCY, AHCYL1, AHR, AIF1, AIF1L, AKAP6, AKR1B1, AKR1C3, ALDH1A2, ALOX5, ALOX5AP, AMIGO1, AMN, AMPD3, ANGPT4, ANGPTL7, ANKRD22, ANOS1, ANTXR1, AOC1, AOX1, APOBR, AQP1, AQP3, AR, ARAP2, AREG, ARHGAP30, ARHGAP4, ARHGAP45, ARHGAP9, ARHGEF5, ARID3A, ARL4C, ARL4D, ARL5A, ARMH4, ARNT, ARNT2, ARRB2, ARSB, ARSJ, ART4, ASAH1, ASF1B, ASGR1, ASPHD2, ASZ1, ATP1B1, ATP2A3, ATP7A, AXL, B2M, B3GALT2, B3GNT2, B3GNT7, B3GNT9, B4GALT1, B4GALT6, BAMBI, BANK1, BARD1, BASP1, BATF2, BATF3, BCAS1, BCAS4, BCAT1, BCL11B, BCL9, BCO1, BEAN1, BEND5, BHLHA15, BHLHE22, BIN2, BLVRA, BMP3, BMP4, BMP7, BMPR2, BPI, BRINP2, BRINP3, BTK, C1QA, C1QC, C1QTNF2, C1QTNF7, C1R, C1RL, C1S, C2, C2CD2, C3AR1, C5AR2, C6, C7, CA13, CA14, CA8, CACNA2D2, CACNB4, CADM3, CALHM5, CALN1, CAMK2A, CAMK4, CAPN3, CASP14, CASP9, CASS4, CASZ1, CBLN3, CC2D2A, CCBE1, CCDC102A, CCDC102B, CCDC136, CCDC141, CCDC146, CCDC149, CCDC166, CCDC170, CCDC190, CCDC194, CCDC3, CCDC43, CCDC71L, CCDC74B, CCDC8, CCDC88B, CCL16, CCL21, CCL24, CCL5, CCN4, CCNI, CCNJL, CCR3, CCR5, CCR8, CCSER1, CD14, CD2, CD22, CD226, CD244, CD247, CD27, CD274, CD2BP2, CD300A, CD300H, CD300LF, CD37, CD38, CD3D, CD3E, CD3G, CD4, CD40LG, CD5, CD53, CD6, CD69, CD74, CD79A, CD83, CD84, CD86, CD8A, CD8B, CD93, CD96, CDC20, CDC25B, CDC42BPG, CDC50B, CDH1, CDH11, CDH26, CDH3, CDH4, CDKL5, CDKN2B, CDR2L, CDRT4, CEBPA, CEP19, CEP250, CERS4, CFAP184, CFB, CFD, CFP, CFTR, CGNL1, CH25H, CHAF1B, CHDH, CHGA, CHMP7, CHRDL2, CHRM3, CHRNA7, CHRNB4, CHST11, CIITA, CISH, CKAP2L, CLCN1, CLDN1, CLDN11, CLDN4, CLEC2L, CLEC4F, CLEC7A, CLMN, CLMP, CLVS2, CMKLR1, CMKLR2, CMTM3, CMTM4, CNN2, CNRIP1, COL13A1, COL14A1, COL26A1, COL28A1, COL4A5, COL4A6, COLEC12, CORIN, CORO1A, CORO2A, CPA3, CPNE5, CPOX, CPZ, CR2, CRACDL, CRACR2A, CRB2, CRB3, CREB3L2, CREB3L3, CRLF1, CRYBA4, CRYBB1, CRYM, CSF1R, CSF2RB, CSF3R, CSKMT, CSRP2, CST7, CTNNAL1, CTSC, CTSK, CTSS, CTSW, CWF19L2, CX3CR1, CXCL10, CXCL13, CXCL6, CXCL9, CXCR1, CXCR2, CXCR3, CXCR4, CXCR6, CYBB, CYFIP2, CYP1A1, CYSLTR1, CYSLTR2, CYTH4, CYTIP, DAPP1, DBN1, DCC, DCLK3, DDC, DDR2, DEF6, DENND2D, DEPP1, DERL3, DGKG, DGKI, DHH, DHRS9, DIAPH2, DIP2C, DISC1, DIXDC1, DKK2, DKK3, DLG3, DLK1, DLX3, DNAI2, DOCK10, DOCK2, DOCK8, DOK1, DOK2, DOK3, DOK4, DOK6, DPYS, DPYSL3, DPYSL4, DRC10, DRC4, DSP, DTX1, DUSP2, DUSP26, DUSP4, E2F2, ECM1, EDARADD, EDN3, EEF1A1, EEF1AKMT3, EEF1G, EFCAB6, EFHD2, EHF, EHHADH, EIF3G, EIF3J, EIF4B, ELFN2, EMB, EMILIN1, EMILIN2, EMILIN3, ENC1, ENPP5, ENPP6, EOMES, EPB41L3, EPHA4, EPHA7, EPHB2, EPHB6, EPHX1, EPN3, EPOR, ERAP1, ERAP2, ERBB3, ERICH4, ERICH5, ERO1B, ESYT3, ETV1, EVC2, EVI2A, EVI2B, EXOC3L2, F13A1, F5, FADS2, FADS6, FAM110C, FAM124A, FAM124B, FAM131B, FAM185A, FAM234B, FANCB, FAR2, FAS, FASLG, FBLN1, FCER1A, FCER1G, FCGR1A, FCGR2B, FCGR3A, FCHO1, FCHSD1, FCMR, FCRL1, FCRL5, FCRLB, FERMT3, FEZ1, FFAR2, FGD2, FGD3, FGF10, FGF2, FGF9, FGL2, FGR, FIBIN, FKBP10, FLNC, FLRT1, FLT4, FMNL1, FMO2, FMOD, FN3K, FNDC4, FOLR2, FOXD2, FOXN2, FOXP2, FRMD4B, FXYD6, FYB1, FZD10, FZD2, FZD7, GAB2, GABBR2, GABRG1, GAL3ST2, GALK2, GALNT17, GALNTL5, GAS1, GAS2, GAS7, GASK1B, GATA5, GATA6, GBP6, GCHFR, GCK, GCNT1, GCSAML, GDF5, GDPD1, GFI1, GFRA1, GGT7, GIMAP1, GIMAP6, GINS1, GJA5, GJB5, GK5, GLA, GLI1, GLIPR1, GLP2R, GMFG, GMIP, GNA15, GNG8, GNL1, GNLY, GPC4, GPR156, GPR171, GPR174, GPR19, GPR37, GPR68, GPRC5B, GPRC5C, GPRIN3, GPX1, GRAP2, GREM1, GRHL3, GRIK2, GRIK5, GSDMD, GSPT2, GXYLT2, GZMA, GZMK, GZMM, HAL, HARBI1, HAS2, HBB, HCK, HCLS1, HCST, HDAC9, HDC, HDDC3, HEPH, HFE, HINT1, HMBOX1, HMGB2, HMGN5, HNF4G, HPCA, HPCAL4, HPGDS, HPS6, HPSE, HRH2, HS3ST2, HS3ST4, HS3ST5, HSD3B7, HTR1B, HTR2B, HTRA3, HUNK, HVCN1, ICOSLG, ID3, IDO1, IFIT2, IFNG, IGDCC4, IGF1, IGF1R, IGF2, IGFBP2, IGFBP4, IGSF11, IGSF6, IKBKE, IKZF1, IKZF3, IL10RA, IL12RB1, IL12RB2, IL16, IL1A, IL1B, IL1RN, IL20RA, IL20RB, IL21R, IL24, IL2RA, IL2RB, IL2RG, IL5RA, IL6R, IL7, ILDR2, IMPA2, INHBA, IP6K3, IPCEF1, IQGAP2, IQSEC3, IRF1, IRF3, IRF5, IRF8, IRS1, ISL1, ISLR2, ITGA4, ITGA8, ITGA9, ITGAD, ITGAL, ITGAM, ITGB2, ITGB3, ITGB4, ITGB7, ITIH3, ITIH4, ITK, ITPKA, ITPR3, JAK3, JAKMIP1, JAKMIP3, JAML, JCHAIN, JPH4, KANK4, KARS1, KBTBD11, KCNA3, KCNA6, KCNAB2, KCNAB3, KCNK1, KCNK17, KCNK5, KCNK9, KCNQ5, KCTD12, KCTD16, KDM5A, KDR, KERA, KIAA1549L, KIAA1755, KIF1A, KIF21B, KIRREL1, KIRREL2, KLHDC7A, KLHL6, KLK10, KLK4, KNG1, KRT18, KRT19, KRT8, KYNU, LACC1, LAIR1, LAMP3, LAPTM5, LAT, LAT2, LBH, LCK, LCP1, LCP2, LDLRAD3, LEPR, LHFPL2, LHX6, LIMD2, LIMK1, LIN7A, LIPC, LMNB1, LMO1, LMO2, LMX1B, LOXL1, LPAR2, LPAR5, LPCAT2, LPXN, LRATD1, LRATD2, LRFN5, LRG1, LRP3, LRP4, LRRC25, LRRC32, LRRC4, LRRC58, LRRC8B, LRRN4, LST1, LTB, LTBP1, LTBP2, LY6E, LY6H, LY75, LY86, LYL1, LYPD6, LYVE1, LYZ, MACF1, MAF, MAGEL2, MAN1A1, MAP3K1, MAP3K13, MAP3K15, MAP4K1, MAP6, MAP7, MAPK10, MAPK4, MARCHF1, MARCKS, MARCKSL1, MATN4, MBP, MCEMP1, MCOLN2, MCTP2, MDK, MEGF6, MELTF, MEOX1, MEST, MET, MID1, MKI67, MMP14, MMP23B, MMP25, MPEG1, MPO, MPP1, MPP7, MPZ, MRC1, MRC2, MREG, MS4A7, MS4A8, MSH3, MSTN, MSX2, MTMR7, MTSS1, MUC1, MUC20, MUSTN1, MVB12A, MYB, MYBPC2, MYCBP2, MYCL, MYD88, MYH11, MYO10, MYO18A, MYO1F, MYO5C, MYRF, MZB1, NAALADL1, NAB2, NCF1, NCF2, NCF4, NCKAP1L, NCKAP5, NEK4, NEO1, NETO1, NEURL1B, NEXMIF, NFAM1, NFE2L3, NFIX, NGFR, NHLRC2, NHLRC3, NKAIN2, NKD1, NKG7, NKX6-1, NMNAT3, NOG, NONO, NOP53, NOS1, NOTCH2, NPHS2, NPL, NPNT, NPY1R, NPY5R, NRP2, NRXN2, NSG1, NT5C, NT5DC1, NT5DC3, NTM, NTNG2, NUDT9, NUGGC, NUP210, NYNRIN, OLFML2A, OLFML3, OLR1, ORAI1, OSBPL10, OSCAR, OSR2, P2RX5, P2RX7, P2RY13, P2RY14, P2RY6, P2RY8, P4HA1, PABPC1L2A, PACSIN1, PADI4, PAFAH1B3, PAG1, PAK5, PAPPA2, PARD3, PARD3B, PARD6B, PARP14, PARP8, PARVG, PAX3, PAX8, PCDH17, PCDH18, PCDH19, PCDH9, PCK2, PCP4, PDCD1LG2, PDCD4, PDE4B, PDGFC, PDGFRA, PDIA5, PDPN, PDZK1IP1, PDZRN4, PEBP4, PEG10, PEPD, PEX11A, PFKFB2, PGLYRP2, PGM5, PHETA2, PHF24, PHKA2, PHLDB3, PHYHIP, PID1, PIEZO2, PIK3AP1, PIK3C2B, PIK3CD, PIK3CG, PIK3IP1, PIK3R3, PIK3R5, PIK3R6, PILRA, PILRB, PKM, PKP1, PKP2, PLA2G4A, PLA2G7, PLAC8, PLCG2, PLCH1, PLCXD3, PLD4, PLD5, PLEK, PLEK2, PLEKHA4, PLOD2, PLPP3, PLTP, PLXDC2, PLXNA4, PM20D2, PNMA8B, POFUT4, POLE, POU2AF1, POU2F2, PPP1R16B, PPP1R9B, PPP2R2B, PRDM16, PRDM5, PRELP, PREX1, PRF1, PRKAG3, PRKCB, PRKCD, PRKCQ, PRKCZ, PROSER2, PROX1, PRR16, PRR5, PRRG4, PRSS33, PSD3, PSD4, PSIP1, PSMB8, PSMB9, PSME1, PSME2, PSTPIP1, PTGER1, PTGIS, PTGS1, PTK7, PTPN13, PTPN14, PTPN18, PTPN22, PTPN6, PTPN7, PTPRC, PTPRF, PTPRN2, PTPRO, PTX3, PVRIG, QSOX1, RAB11FIP4, RAB11FIP5, RAB15, RAB25, RAB27B, RAB29, RAB37, RAB38, RAB3A, RAB3IL1, RAB42, RAB44, RAB8A, RABGAP1L, RAC2, RACGAP1, RACK1, RAD51, RALGPS2, RAMP1, RAP1GAP, RAP1GAP2, RAP2B, RARG, RASAL3, RASGRP1, RASGRP3, RASL11B, RASSF10, RASSF5, RASSF7, RASSF9, RBM20, RBPJ, RCN3, RDH10, RECK, REEP6, RENBP, RETN, RFX5, RGS10, RGS2, RGS4, RHBDF2, RHBDL3, RHEX, RHOBTB1, RHOBTB2, RHOH, RILPL2, RIMS2, RIN2, RINL, RIPOR2, RNASE6, RNASEL, RNF182, RNF217, RNF24, RNF39, ROBO2, ROR1, ROR2, RORC, RPH3A, RPL10, RPL10A, RPL11, RPL13A, RPL15, RPL21, RPL27, RPL29, RPL3, RPL35A, RPL36A, RPL37, RPL7A, RPL8, RPL9, RPLP0, RPRM, RPS11, RPS14, RPS15, RPS15A, RPS16, RPS2, RPS21, RPS27, RPS3, RPS6, RPS6KA1, RPS8, RSPH1, RSPO1, RSPO2, RTL1, RTP4, RUBCNL, RUNX3, S100A13, S100A14, S1PR2, S1PR4, SACK1G, SALL2, SAMD14, SAMD3, SAMHD1, SASH3, SCAI, SCAMP5, SCIMP, SCML4, SCN2B, SCN4B, SCUBE3, SDK1, SDR16C5, SDSL, SEC14L2, SEL1L3, SELENBP1, SELENOM, SELL, SELP, SELPLG, SEMA4A, SEMA4B, SEMA4D, SEMA4G, SEMA6A, SEPTIN1, SERGEF, SERPINF2, SERTAD2, SETBP1, SFRP1, SFRP2, SGCA, SH2D1A, SH2D2A, SH2D4B, SH3BP1, SH3GL2, SHF, SHISA2, SHMT1, SHROOM3, SIDT1, SIGLEC1, SIGLEC15, SIK2, SIRPB2, SIT1, SKAP1, SLA2, SLAIN1, SLAMF1, SLAMF6, SLAMF7, SLC15A3, SLC1A1, SLC25A6, SLC26A2, SLC27A6, SLC28A2, SLC2A13, SLC37A2, SLC45A3, SLC45A4, SLC52A3, SLC6A11, SLC6A2, SLC6A4, SLC7A7, SLC9A9, SLCO2A1, SLCO2B1, SLITRK5, SMAD9, SMCR8, SMKR1, SMO, SMTNL2, SNX12, SNX20, SNX29, SOCS2, SOWAHA, SOX12, SOX8, SP110, SP140, SP4, SPI1, SPN, SPOCK1, SPSB4, SPTB, SRGN, SRPX2, SRRM3, SRRM4, ST13, ST3GAL5, ST6GAL1, ST6GALNAC6, ST8SIA6, STAC2, STAT1, STING1, STK10, STK17B, STK26, STK4, STON2, STOX1, STRIP2, STS, STX11, STXBP2, STXBP6, SUCNR1, SUGCT, SULF1, SULF2, SUSD2, SUSD3, SVIP, SYK, SYNDIG1, SYNPO2, SYT2, SYT7, SYTL3, TAB1, TACSTD2, TAFA2, TAFA3, TAGAP, TAP2, TAPBPL, TBC1D10C, TBC1D2B, TBC1D4, TBC1D9, TBX21, TBXA2R, TBXAS1, TC2N, TCF21, TCF7, TCN1, TDRD12, TESC, TESPA1, TEX30, TFCP2L1, TFPI2, TFR2, TGFB3, TGFBI, TGFBR3, TGM2, TGM5, TH, THBD, THBS2, THEMIS2, THRB, THSD4, THY1, TIAM1, TIFA, TIGIT, TIMD4, TIPE2, TIPE3, TLR10, TLR2, TLR3, TMC8, TMEM106A, TMEM108, TMEM144, TMEM176A, TMEM176B, TMEM184A, TMEM208, TMEM216, TMEM236, TMEM273, TMEM37, TMEM63C, TMEM98, TMIGD3, TMPRSS13, TMSB15B, TMTC2, TNC, TNF, TNFAIP6, TNFRSF11A, TNFRSF11B, TNFRSF19, TNFRSF1B, TNFSF4, TNFSF8, TNFSF9, TNIP3, TNK1, TNNT1, TNRC6C, TNXB, TOX, TP73, TPD52L1, TPSB2, TRAF3IP3, TRAIP, TRERF1, TRIM14, TRIM21, TRIM29, TRIM32, TRIM56, TRIM62, TRPM2, TRPM6, TSPAN5, TSPYL4, TTC36, TTYH2, TUBA4A, TXK, TXNDC16, TYROBP, UBASH3A, UGGT1, UGT8, UHRF1, UNC119, UNC5C, UPK3B, UPP2, UQCRH, USF3, USP43, UTP14A, VANGL2, VAV1, VCAN, VEPH1, VIT, VNN1, VNN2, VPS37D, VSIG10, VSIG4, VWA3B, VWA5A, WARS1, WAS, WDFY4, WDR38, WIPF2, WNK4, WNT10A, WNT10B, WNT2B, WNT4, WSCD2, WWC1, XCL1, ZBED3, ZBTB12, ZBTB22, ZBTB24, ZBTB6, ZBTB7C, ZC3H12D, ZC3HAV1L, ZDHHC9, ZFHX3, ZFP36L1, ZIM2, ZNF114, ZNF174, ZNF185, ZNF395, ZNF608, ZNF609, ZNF683, ZNF710, ZNF774, ZNF831
Column: 42003_2023_4523_MOESM3_ESM.xlsx-D3-Unnamed_123
Caption: Across all 250 adipose tissue samples, a total of **1**  Supplementary Data 1-45

Genes (1904): A2ML1, A4GALT, AARS2, ABCA12, ABCB6, ABCB8, ABCC11, ABCC12, ABCC2, ABCC6, ABCG1, ABCG4, ABCG5, ABHD1, ABHD11, ABHD12, ABHD17A, ACACA, ACADS, ACADVL, ACAT1, ACBD4, ACCS, ACCSL, ACKR1, ACOT9, ACSBG2, ACSF2, ACSM1, ACSM3, ACSM5, ACSS2, ACSS3, ACVRL1, ACY1, ACYP1, ACYP2, ADA, ADAD2, ADAM15, ADAM7, ADAMTS10, ADAMTS17, ADAMTS4, ADAMTS8, ADARB1, ADARB2, ADCY10, ADCY6, ADCYAP1, ADGB, ADGRF3, ADGRL3, ADHFE1, ADIPOR2, ADIRF, ADM, ADORA1, ADRA1A, ADRA2A, ADRB3, AGPAT2, AIFM3, AIMP2, AIPL1, AK6, AKAP8L, ALAD, ALDH1L1, ALDOA, ALG3, ALK, ALKBH6, ALKBH7, ALPL, ALS2CL, AMER2, AMER3, AMH, AMPD3, AMT, ANAPC11, ANAPC15, ANAPC2, ANGPTL4, ANHX, ANKDD1B, ANKEF1, ANKH, ANKRD10, ANKRD13B, ANKRD2, ANKRD29, ANKRD35, ANKRD53, ANKRD9, ANKS3, ANO1, ANO10, ANO2, ANO9, ANTKMT, ANXA10, ANXA2, AP5Z1, APCDD1L, APOA5, APOB, APOE, APOLD1, ARFGAP1, ARFRP1, ARHGAP10, ARHGAP36, ARHGEF15, ARHGEF19, ARHGEF26, ARHGEF37, ARID3C, ARMC5, ARMC6, ARMC7, ARPC1A, ARR3, ARRDC1, ARRDC2, ARSA, ARSH, ARVCF, ASB10, ASB11, ASB18, ASB2, ASCL1, ASIC2, ASIC3, ASIP, ASPA, ASPG, ASPRV1, ASPSCR1, ATF3, ATF5, ATG4B, ATL2, ATOH1, ATOH8, ATOX1, ATP10B, ATP13A4, ATP2C2, ATP4A, ATP5IF1, ATP5MC1, ATP5ME, ATP5MK, ATP5PF, ATP6V0D1, ATP6V0E2, ATP6V1B1, ATP6V1C2, ATRIP, AURKC, AUTS2, AVPI1, AVPR2, AZGP1, B3GALNT1, B3GNT4, B4GALNT2, BAG3, BAIAP2, BAIAP2L1, BANP, BARHL2, BCAM, BCAP31, BCAR1, BCKDHB, BCL6, BCL7B, BEND4, BEST1, BEST3, BEST4, BEX2, BEX4, BGLAP, BICDL1, BMP1, BMP5, BMP8A, BMP8B, BNC1, BNIP3, BOK, BOLA1, BOLA3, BPIFB2, BPIFB3, BPIFB4, BPIFB6, BRAT1, BRINP1, BRIX1, BSG, BTBD16, BTC, BTD, BTG2, BYSL, C8A, C8G, CA12, CA14, CA2, CA4, CA9, CABP1, CACNA1E, CACNA1F, CACNA2D4, CACNG2, CALB1, CALCB, CALR3, CAMK1, CAMK2N2, CAPN14, CARS1, CARTPT, CATSPER4, CATSPERG, CATSPERZ, CAV2, CBFA2T3, CBLIF, CBLN1, CBLN2, CCDC138, CCDC154, CCDC167, CCDC180, CCDC197, CCDC24, CCDC33, CCDC42, CCDC69, CCDC81, CCDC85B, CCDC85C, CCDC9B, CCER2, CCKAR, CCKBR, CCL25, CCNP, CD151, CD207, CD300LG, CD320, CDC26, CDC42EP1, CDH16, CDH22, CDH24, CDHR3, CDK10, CDK3, CDKN1A, CDNF, CDPF1, CEACAM18, CEACAM20, CEBPD, CEBPZOS, CELA3B, CELF3, CELF6, CEMIP, CENPP, CEP295NL, CERS3, CES3, CFAP100, CFAP221, CFAP36, CFAP43, CFAP52, CFAP61, CFAP65, CFAP70, CFAP92, CHAC1, CHCHD10, CHCHD5, CHCHD7, CHID1, CHKA, CHMP2A, CHRNA2, CHRNB2, CHRNE, CIART, CIB2, CIB4, CIDEA, CIDEC, CIMAP1A, CIMIP2B, CIPC, CIROP, CISD1, CITED1, CKB, CKMT2, CLASRP, CLBA1, CLCF1, CLCN4, CLCN7, CLDN14, CLDN15, CLDN18, CLDN5, CLDND2, CLEC11A, CLEC17A, CLIC6, CLPP, CLTB, CLXN, CMAS, CMC1, CNGB1, CNMD, CNTF, CNTNAP1, CNTNAP5, COA8, COL11A2, COL13A1, COL17A1, COL20A1, COL22A1, COL24A1, COL4A1, COL4A2, COL5A3, COL9A1, COMMD4, COMMD6, COMTD1, COQ10B, COQ4, COQ7, CORO2B, CORO6, COX5A, COXFA4, CPEB1, CPLX2, CPN2, CPNE9, CPSF4, CPT1B, CPXM2, CRACDL, CRACR2B, CRELD1, CREM, CRHR2, CRIP2, CRMP1, CRNN, CRTC1, CRY2, CRYAB, CRYBA1, CRYGS, CSDC2, CSMD1, CSMD2, CSMD3, CSPG4, CST6, CTBS, CTCFL, CTDSPL, CTH, CTIF, CTNNA3, CTPS1, CTSD, CTXN1, CTXND1, CXADR, CXCL8, CXXC5, CYP11A1, CYP11B1, CYP17A1, CZIB, DAB1, DACH2, DBI, DBNDD2, DBP, DBX1, DBX2, DCDC2C, DCHS2, DCST1, DCST2, DCTN3, DDX39B, DDX51, DDX60, DECR1, DEGS1, DENND6B, DGAT2, DGAT2L6, DGCR6L, DGKA, DGKK, DISP2, DISP3, DLEC1, DLEU7, DLGAP3, DLL1, DLL3, DMAC1, DMAP1, DMKN, DMPK, DMRT3, DNAAF1, DNAH10, DNAH2, DNAH6, DNAH8, DNAH9, DNAI1, DNAJA1, DNAJB2, DNAJB4, DNAJC17, DNALI1, DNASE1, DND1, DNER, DNHD1, DOC2A, DOT1L, DPM1, DPM3, DQX1, DRC1, DRC11, DRC8, DRGX, DSCAML1, DSG1, DTNBP1, DTX2, DUOX1, DUOXA2, DUSP22, DUSP8, DYNLT2, DYRK3, DYRK4, DYTN, EBF4, ECH1, ECI1, ECI2, ECSIT, EDDM13, EEF1D, EEPD1, EFCAB8, EFCC1, EFNA4, EFTUD2, EGFL7, EGFR, EGR3, EGR4, EHD2, EID3, EIF1, EIF1AX, EIF2D, EIF3B, EIF4EBP3, ELAVL3, ELAVL4, ELF5, ELOVL6, ELOVL7, EMC8, EME2, EMID1, EMP2, ENTREP1, ENTREP2, ENY2, EPB42, EPHA10, EPM2A, EPS8L2, ERAS, ERCC1, EREG, ERI2, ERICH3, ERMARD, ERN2, ESRRB, ESX1, ESYT3, ETFB, ETNPPL, ETV2, ETV4, EXD3, EXOC3L1, EXOSC4, EXOSC6, EXTL1, F12, FAAH, FAAP20, FABP4, FADS3, FAH, FAHD1, FAM135B, FAM13A, FAM162B, FAM167A, FAM167B, FAM184A, FAM184B, FAM186A, FAM204A, FAM20C, FAM221B, FAM229A, FAM234A, FAM25A, FAM78B, FAM89B, FARP2, FASN, FAT2, FAT3, FAXDC2, FBLL1, FBN3, FBXO25, FBXO36, FBXO41, FBXO43, FBXW10B, FBXW5, FCAMR, FDX1, FER1L5, FER1L6, FEZF2, FFAR4, FGF1, FGF20, FGF6, FGFR4, FGFRL1, FHL2, FHOD1, FIGN, FIGNL2, FITM2, FKBP3, FLAD1, FLG, FLNA, FLYWCH2, FMR1NB, FNTB, FOSB, FOSL1, FOSL2, FOXA1, FOXA2, FOXI1, FOXI3, FOXJ1, FOXL2, FOXN4, FOXP3, FRAT2, FREM2, FRMPD2, FRMPD3, FRMPD4, FSCN3, FSIP2, FSTL4, FXYD1, FXYD4, FXYD7, FYB2, G0S2, GABRA1, GABRA5, GABRB2, GAD1, GAD2, GADD45A, GADD45G, GAL, GALK1, GALNT14, GALNT16, GALNTL6, GALR3, GAMT, GARIN4, GASK1A, GATD1, GBX1, GCAT, GCM2, GCNA, GCSH, GDA, GDAP1L1, GDF1, GDF9, GDPD2, GEMIN8, GET4, GFRA2, GGH, GGT5, GHRH, GHRHR, GIMD1, GJA3, GJB3, GJB6, GJD2, GJD4, GLCE, GLRA1, GLUL, GLYAT, GNAL, GNB1L, GNG11, GNG2, GNL3, GNPTG, GNRH2, GOLGA7B, GP2, GPAM, GPAT3, GPAT4, GPC1, GPC2, GPC5, GPD1, GPD1L, GPER1, GPI, GPIHBP1, GPM6B, GPR135, GPR137, GPR146, GPR150, GPR157, GPR158, GPR17, GPR179, GPR26, GPR3, GPR4, GPR50, GPR6, GPR62, GPT, GPT2, GPX4, GRAMD1A, GRB14, GREB1, GRHL1, GRHL2, GRIA2, GRIA4, GRIN2B, GRIN3A, GRINA, GRIP1, GRM1, GRM6, GRM7, GRWD1, GSC, GSDMB, GSG1, GSG1L, GSG1L2, GSS, GSTA1, GSTO2, GTF2H4, GTF3C5, GTPBP4, GTPBP6, GUCA1A, GUCA2A, GUCY1A2, GUCY2D, GYG2, GYS2, HACD2, HACL1, HADHB, HAGH, HAGHL, HAPLN3, HAS1, HCRTR1, HDAC10, HDGFL1, HDGFL2, HEATR9, HENMT1, HEPHL1, HERPUD1, HES1, HES6, HESX1, HEYL, HHIPL1, HIGD1B, HIGD2A, HINT2, HKDC1, HMBS, HMGCL, HNF1B, HNF4A, HOXA4, HOXC9, HOXD3, HPN, HRAS, HS3ST6, HS6ST3, HSCB, HSD11B1, HSD11B2, HSD17B1, HSD17B12, HSF2BP, HSF4, HSF5, HSPA12A, HSPA2, HSPB1, HTATIP2, HTR3A, HTR5A, HTRA4, HYDIN, HYPK, IBSP, IDUA, IER5L, IGDCC3, IGF2BP1, IGFBPL1, IGIP, IGSF1, IGSF22, IGSF23, IGSF3, IGSF9, IGSF9B, IL17B, IL17RC, IL17RE, IL19, IL1R2, IL1RAPL1, IL36R, IL6, ILDR1, INAFM1, INCA1, INF2, INHBA, INO80C, INPP5K, INSIG1, INSM2, INSYN1, INSYN2A, INTS1, IQCE, IQCF1, IRAK1BP1, IRF6, IRX3, ISCU, ISM1, ISOC2, ISX, ISYNA1, ITGA10, ITGA7, ITGB1BP2, ITIH5, ITIH6, ITPA, ITPRID1, IZUMO1, IZUMO2, KANK3, KCNA5, KCNB1, KCNF1, KCNG2, KCNH3, KCNH8, KCNJ10, KCNJ11, KCNJ14, KCNJ8, KCNK12, KCNK17, KCNK4, KCNK7, KCNMB4, KCNN2, KCNQ3, KCNQ4, KCNU1, KCNV2, KCP, KCTD6, KCTD8, KEL, KHDC3L, KHK, KIF2B, KIF5A, KLC1, KLC2, KLF14, KLF15, KLF2, KLHDC4, KLHDC7A, KLHDC8A, KLHDC8B, KLHL17, KLHL25, KLHL35, KLHL38, KPRP, KPTN, KRT2, KRT3, KRT32, KRT35, KRT38, KRT39, KRT6A, KRT7, KRT71, KRT74, KRT77, KRT79, KRT82, KRT84, KRTCAP3, KSR2, KY, LACTBL1, LAMA1, LAMB3, LAMC2, LAMP5, LAMTOR4, LANCL3, LAYN, LBP, LCAT, LCN2, LCT, LCTL, LDHB, LDHD, LDLRAD1, LDLRAD2, LEAP2, LENEP, LENG1, LEP, LGALS1, LGALS2, LGALS4, LGSN, LHCGR, LHFPL4, LHX1, LIMS1, LLPH, LMF2, LMNTD1, LMO4, LONRF3, LOXHD1, LOXL4, LPL, LRFN1, LRFN2, LRGUK, LRIT1, LRP2, LRRC23, LRRC24, LRRC36, LRRC39, LRRC3B, LRRC3C, LRRC43, LRRC51, LRRC53, LRRC61, LRRC71, LRRC74A, LRRN4, LRRTM3, LRSAM1, LSM8, LSMEM1, LSMEM2, LTF, LTO1, LTV1, LUC7L, MACROD1, MAGIX, MALSU1, MAMDC4, MAN2C1, MAP1A, MAP1B, MAP1LC3A, MAP3K9, MAPK11, MAPK12, MARCHF4, MARVELD1, MB21D2, MBD3, MC4R, MCF2, MCHR1, MCIDAS, MCRIP2, MED15, MEGF11, MEP1B, MESP1, METAP1D, METTL1, METTL22, METTL23, METTL26, MFSD2B, MGAM, MGLL, MGST1, MGST3, MIA, MICAL3, MICALL2, MICOS10, MIEF2, MIF, MINDY4, MKRN2OS, MKS1, MLXIPL, MMAB, MMD, MME, MMP11, MMP15, MN1, MNMIP1, MOB2, MOBP, MORC1, MOSMO, MOSPD1, MPL, MPP2, MPP4, MRNIP, MRO, MROH6, MROH7, MRPL1, MRPL12, MRPL13, MRPL14, MRPL18, MRPL2, MRPL21, MRPL24, MRPL27, MRPL32, MRPL33, MRPL35, MRPL36, MRPL37, MRPL38, MRPL40, MRPL41, MRPL52, MRPL54, MRPL55, MRPS14, MRPS18B, MRPS2, MRPS25, MSANTD1, MSANTD2, MSI1, MSRB1, MTARC1, MTCL1, MTERF3, MTFP1, MTG1, MTHFR, MTHFSD, MTLN, MTNR1B, MTURN, MUC4, MVD, MYBL2, MYBPH, MYBPHL, MYCBPAP, MYH14, MYH7B, MYL4, MYL9, MYLK3, MYO16, MYO1A, MYO1H, MYO7B, MYORG, MYT1, MZT2B, NALF1, NANOG, NAPA, NAPRT, NAT14, NAT8, NCBP2AS2, NDOR1, NDRG2, NDUFA10, NDUFA13, NDUFA2, NDUFA3, NDUFA5, NDUFA6, NDUFA7, NDUFAB1, NDUFAF1, NDUFAF8, NDUFB1, NDUFB10, NDUFB11, NDUFB2, NDUFB4, NDUFB7, NDUFB9, NDUFC2, NDUFS3, NDUFS4, NDUFS5, NDUFS6, NDUFS7, NDUFV1, NECTIN4, NELFE, NELL1, NEUROG1, NEXN, NFATC4, NFKBIB, NFU1, NHLH1, NHP2, NINJ2, NISCH, NKD2, NKX1-2, NKX2-1, NKX2-6, NLE1, NLGN4X, NLRP13, NLRP9, NME9, NMU, NNMT, NOBOX, NOC2L, NOC4L, NOCT, NOD2, NOL3, NOL7, NOM1, NOP56, NOXO1, NPAS2, NPAS4, NPC1, NPC1L1, NPFF, NPHS1, NPM2, NQO2, NR1H3, NR1I2, NR1I3, NR2E1, NR2E3, NR2F6, NR4A1, NR4A3, NRG1, NRG2, NRGN, NSMF, NSUN5, NT5DC4, NTF3, NTHL1, NTMT1, NTS, NTSR2, NUBP2, NUDT14, NUDT16, NUDT16L1, NUDT22, NUDT7, NUTM1, NWD1, NXF1, OC90, OCSTAMP, ODAD1, ODAD2, ODAD3, OGDH, ONECUT1, OPALIN, OPCML, OPLAH, OPRK1, OPRL1, ORMDL3, OTOF, OTOG, OTOGL, OTOP1, OTX1, OVCH2, OXER1, OXLD1, OXTR, P2RX6, P4HTM, PABPC1L, PACRG, PACSIN3, PAF1, PARM1, PARP3, PATL2, PAX2, PAX4, PAXBP1, PC, PCARE, PCBD1, PCBD2, PCCB, PCDH8, PCK1, PCLO, PCNX2, PDCD5, PDE1B, PDE6C, PDE9A, PDGFA, PDLIM7, PDZD7, PEA15, PELO, PELP1, PEMT, PES1, PFDN4, PFKFB1, PFKFB4, PGF, PGLS, PGR, PHC2, PHLDA1, PHYH, PHYHIPL, PIANP, PIDD1, PIF1, PIGZ, PINK1, PITX3, PKD2L1, PKDCC, PKHD1, PLA2G2C, PLA2G2D, PLA2G2E, PLA2G2F, PLA2G4B, PLA2G4D, PLA2G4E, PLA2G4F, PLA2G5, PLAC8L1, PLCD1, PLCD4, PLEKHD1, PLEKHG6, PLEKHN1, PLEKHO1, PLIN5, PLK1, PLPP7, PLPPR3, PLXDC1, PLXND1, PM20D1, PMEPA1, PMFBP1, PMM1, PMPCA, PNPLA2, PODN, POLR2F, POLR2H, POLR2L, POMGNT2, POU4F2, PPCDC, PPIL6, PPIP5K1, PPM1F, PPM1L, PPP1R12C, PPP1R14A, PPP1R15A, PPP1R1A, PPP1R7, PPP5C, PPTC7, PRDM13, PRDM14, PRDX2, PRDX6, PREB, PRKAR1B, PRKG2, PROK2, PROSER3, PROX2, PRR22, PRR3, PRR32, PRRG2, PRSS16, PRSS38, PRSS50, PRSS53, PSD2, PSMA6, PSMA7, PSMB1, PSMB7, PSMC5, PSMD4, PSMD7, PSMG3, PSPN, PTCHD4, PTCRA, PTGDS, PTGR2, PTH2R, PTMS, PTN, PTPRH, PTPRT, PTTG1, PUS1, PUSL1, PVALB, PXDC1, QPRT, RAB36, RABAC1, RABEP2, RABGEF1, RABL6, RAC3, RAG1, RANBP1, RANGAP1, RAPGEF3, RAPSN, RARRES2, RASD2, RASGRF1, RASIP1, RASL11A, RBFOX1, RBM15, RBM34, RBM38, RBMS1, RBMX2, RBP4, RBPMS2, RCE1, RD3, RDH5, RDH8, REC8, REELD1, REEP2, REM1, REX1BD, RFX4, RGCC, RGL3, RGS5, RHBDD3, RHBDL1, RHBDL2, RHPN1, RIMKLA, RIMKLB, RIMS1, RIMS3, RIMS4, RIOK1, RIPPLY2, RIPPLY3, RNASE13, RNF126, RNF166, RNF17, RNF222, RNF32, RNF7, RNH1, RNPEPL1, ROBO4, ROPN1, ROPN1L, ROS1, RPAIN, RPL22, RPP38, RPP40, RPS28, RPS6KA6, RRAGD, RRAS, RRP1, RRP1B, RRP9, RRS1, RSPH10B, RSPO2, RTN4R, RTN4RL2, RTP1, RWDD1, RXFP3, RXFP4, RXRG, RYR2, RYR3, S100B, S100G, SACK1A, SACK1B, SAG, SALL1, SALL4, SAMD5, SAP25, SARDH, SBK1, SBSN, SCARF2, SCD, SCN11A, SCN5A, SCNN1G, SCTR, SCX, SDC4, SDCCAG8, SDR42E2, SEM1, SEMA5B, SEMA7A, SEPTIN5, SERPINB5, SERTAD1, SEZ6, SEZ6L, SEZ6L2, SF3B5, SFRP5, SFTPA1, SFTPB, SFXN5, SGCB, SGPL1, SH2D5, SH2D6, SH2D7, SHARPIN, SHB, SHBG, SHC3, SHD, SHISA4, SHISA9, SHISAL2A, SHISAL2B, SHOC1, SIK1, SIM1, SIRAL2, SIRT3, SIVA1, SIX3, SKOR1, SKOR2, SLC10A4, SLC12A1, SLC12A3, SLC12A5, SLC13A2, SLC13A4, SLC14A2, SLC18A2, SLC1A2, SLC1A6, SLC22A11, SLC22A13, SLC22A4, SLC23A3, SLC24A3, SLC24A4, SLC24A5, SLC25A1, SLC25A15, SLC25A28, SLC25A33, SLC25A4, SLC26A3, SLC26A4, SLC26A9, SLC27A5, SLC28A1, SLC29A2, SLC2A4RG, SLC30A10, SLC30A2, SLC30A3, SLC33A2, SLC34A2, SLC34A3, SLC36A3, SLC39A2, SLC39A5, SLC44A3, SLC45A1, SLC47A1, SLC47A2, SLC4A1, SLC4A11, SLC51A, SLC52A2, SLC52A3, SLC5A1, SLC5A11, SLC5A5, SLC5A9, SLC6A20, SLC6A5, SLC7A10, SLC7A14, SLC9A2, SLC9A4, SLC9A5, SLCO4A1, SLFNL1, SLIT1, SLITRK3, SLX1A, SLX9, SMARCB1, SMC1B, SMCO2, SMIM11, SMIM23, SMIM26, SMOC1, SMOC2, SMPD2, SMTN, SNAI1, SNAPC1, SNAPC5, SNCG, SNRNP25, SNRNP70, SNRPA1, SNX21, SNX31, SNX32, SOAT2, SOD1, SOD3, SORCS3, SORD, SORT1, SOX17, SOX30, SP8, SPACA6, SPAG17, SPARC, SPATA18, SPATA20, SPATC1L, SPEF1, SPHK1, SPIRE2, SPMIP11, SPNS1, SPOCD1, SPPL2B, SPTBN4, SPTSSB, SQOR, SRD5A2, SRP19, SRSF6, SSNA1, SST, SSUH2, ST8SIA3, STAB2, STAG3, STC1, STK25, STKLD1, STMN4, STPG1, STRC, STUM, SULT1C2, SUN5, SUPV3L1, SYCE1, SYCP2L, SYT13, SYVN1, TAF11, TAF9, TAFA4, TAL2, TALDO1, TAMM41, TANGO2, TBATA, TBL3, TBR1, TBX19, TBX2, TBX22, TBXT, TCEA3, TCF15, TCF23, TCHH, TCHHL1, TCIM, TCP11, TDRD1, TDRD6, TECR, TECTA, TECTB, TEKT5, TEKTL1, TEN1, TENM2, TENT4A, TENT5B, TEPSIN, TFAP2A, TFAP2E, TFB2M, TG, TGFBR3L, TGM1, TGM6, THAP3, THAP7, THEM5, THOC1, THRSP, THSD7B, TIMM10, TIMM17A, TIMMDC1, TINAGL1, TKFC, TKTL2, TLCD1, TLCD2, TLE2, TLE7, TM7SF2, TMA16, TMC1, TMC3, TMC5, TMC7, TMCC1, TMCC3, TMEM120A, TMEM125, TMEM126B, TMEM132A, TMEM171, TMEM182, TMEM205, TMEM238, TMEM253, TMEM256, TMEM269, TMEM40, TMEM45B, TMEM72, TMEM74B, TMEM80, TMEM86B, TMEM88, TMEM8B, TMEM91, TMOD2, TMPRSS2, TMPRSS3, TMPRSS4, TMPRSS5, TMSB4X, TNFRSF4, TNFRSF6B, TNK2, TNR, TOGARAM2, TOLLIP, TOM1L2, TOMM5, TP53I13, TP53INP2, TPRA1, TPRN, TRABD, TRAP1, TRAPPC2, TREH, TREML1, TRH, TRIB1, TRIM42, TRIM45, TRIM50, TRIM58, TRIM63, TRIM71, TRIM9, TRMT1, TRMT44, TRMT61A, TRNP1, TRO, TRPC3, TRPC5, TRPC7, TRPM1, TRPM3, TRPM4, TRPM8, TRPT1, TRPV3, TSACC, TSC22D1, TSC22D3, TSEN54, TSFM, TSGA10IP, TSKS, TSNAXIP1, TSPAN15, TSPO, TSPO2, TSSC4, TSSK3, TST, TTBK1, TTC12, TTC21A, TTC24, TTC39A, TTC9B, TTLL1, TTLL6, TUBA1A, TUBA1C, TUBAL3, TUBB1, TUBB2A, TUBB6, TUFM, TULP2, TXN, TXNL4A, TXNRD2, TZMP1, U2AF1, UBALD1, UBAP1L, UBE2L3, UBE2QL1, UBE2S, UBXN10, UBXN11, UCN, UCN3, UCP1, UFD1, UMOD, UNC13A, UNC5CL, UNC79, UNC80, UPK2, UPK3A, UPK3B, UROS, USE1, USP2, USP40, USP43, USP50, VAMP8, VAX2, VEGFB, VGF, VIL1, VILL, VIPR1, VLDLR, VMO1, VPS28, VPS37C, VRTN, VSIG10L2, VSIG2, VSTM2B, VWA2, VWA3A, VWA5B1, VWA7, WDR13, WDR25, WDR27, WDR4, WDR62, WDR83, WDR86, WDR87, WDR88, WDR90, WDR93, WDR97, WFDC1, WFDC3, WFIKKN1, WFS1, WHR1, WIPF3, WNK2, WNT3, WNT5B, WNT8B, WRAP53, XAB2, XKR4, XPNPEP2, XRRA1, YBEY, YBX2, YIF1B, YJEFN3, ZAN, ZAR1, ZBTB21, ZBTB45, ZBTB48, ZC2HC1C, ZC3H12A, ZC3H12B, ZDHHC1, ZDHHC19, ZDHHC2, ZDHHC22, ZFAND2A, ZFAND2B, ZFAND5, ZFTRAF1, ZFYVE27, ZIC1, ZMAT4, ZMYND15, ZMYND19, ZNF232, ZNF274, ZNF414, ZNF444, ZNF503, ZNF524, ZNF575, ZNF580, ZNF593, ZNF597, ZNF648, ZNF653, ZNF674, ZNF692, ZNF703, ZNF750, ZNF784, ZNF787, ZNF790, ZNHIT1, ZNRF1, ZSWIM5, ZSWIM7
Column: 42003_2023_4523_MOESM3_ESM.xlsx-D3-Unnamed_126
Caption: Across all 250 adipose tissue samples, a total of **1**  Supplementary Data 1-45

Paper: PMC9908986 (part 5 of 13)
